Paper: PMC7880353 (part 2 of 2)
Source: Rummagene, which extracts columns of genes from supplementary tables. Genes are given as human symbols even where the study used another organism, and not in the table's order.

Column: aging-13-202524-s003.xlsx-GSE69428-DEG-Supplementary_Table_2_The_details_of_significant_DEGs_from_GSE36668_GSE54388_and_GSE69428_datasets
Caption: in Volcano plots. The details of significant DEGs from each dataset were displayed in **Supplementary Table 2**
Genes (1267): AASS, ABCA5, ABCA8, ACBD6, ACKR4, ACSL5, ACTL6A, ADA2, ADAM28, ADAMTS1, ADCK5, ADCY8, ADCYAP1R1, ADGB, ADH6, ADRB2, AGBL2, AGR2, AGR3, AHCY, AIF1L, AIRIM, AJUBA, AK1, AK9, AKAP14, AKR1B1, AKR1C3, ALDH1A1, ALDOA, ALG3, ALK, AMIGO2, AMPD3, ANAPC4, ANKFN1, ANKRD27, ANKRD45, ANLN, ANO8, ANO9, ANXA1, ANXA13, ANXA4, ANXA5, AOC1, AP2M1, APEX1, APH1B, APOA1, APOBEC3B, APOBEC4, APOD, AQP9, AR, ARB2A, AREG, ARF3, ARF5, ARFGAP1, ARHGAP18, ARHGAP32, ARHGAP44, ARHGEF6, ARL4C, ARLN, ARMC2, ARMC3, ARMCX1, ARRDC4, ARSD, ASL, ASPM, ASS1, ATAD2, ATF3, ATIC, ATP10B, ATP10D, ATP2C2, ATP5F1B, ATP5MC3, ATP6V0E2, ATP7A, ATP7B, ATP8B1, AUNIP, AUP1, AURKA, B2M, B4GALT5, BABAM1, BAIAP3, BARD1, BBOF1, BBOX1, BBS12, BBS4, BCAP31, BCHE, BCL7C, BCO2, BDH2, BGN, BIRC3, BLACAT1, BLM, BLNK, BNIP3, BORA, BST2, BTBD1, BTG2, BUB1B, C11orf16, C11orf96, C11orf97, C14orf132, C15orf61, C16orf54, C19orf53, C1GALT1, C1orf122, C1orf216, C1orf87, C20orf204, C22orf23, C4BPA, C5AR1, C5orf34, C6, C6orf118, C6orf136, C7orf57, C8orf33, C8orf34, C8orf82, C9orf72, CABCOCO1, CABLES2, CACNA1D, CACNA2D2, CADPS2, CAPS, CAPS2, CAPSL, CARD6, CATSPERD, CBX7, CC2D2A, CCDC137, CCDC146, CCDC17, CCDC170, CCDC181, CCDC191, CCDC198, CCDC3, CCDC6, CCDC60, CCDC69, CCDC77, CCDC78, CCDC81, CCL4, CCN1, CCN2, CCNB1, CCNB1IP1, CCNE1, CCP110, CCS, CD14, CD2, CD320, CD59, CD69, CD74, CD83, CDC123, CDC20, CDC25B, CDC7, CDCA2, CDCA3, CDCA4, CDCA5, CDCA7, CDCA7L, CDCA8, CDH18, CDH6, CDHR3, CDK1, CDK4, CDKN1A, CDKN2A, CDKN3, CDS1, CEBPD, CELF2, CENPF, CENPU, CENPW, CEP126, CEP55, CEP72, CEP76, CES4A, CETN2, CFAP100, CFAP107, CFAP119, CFAP126, CFAP157, CFAP161, CFAP184, CFAP206, CFAP210, CFAP221, CFAP251, CFAP263, CFAP276, CFAP299, CFAP300, CFAP43, CFAP44, CFAP45, CFAP47, CFAP52, CFAP53, CFAP54, CFAP58, CFAP69, CFAP70, CFAP90, CFAP95, CFAP96, CFI, CH25H, CHCHD10, CHCHD7, CHEK2, CHODL, CHST6, CHTF18, CIART, CIB1, CIMAP1B, CIMAP3, CIMIP1, CIMIP2B, CIMIP5, CIMIP6, CIRBP, CKS1B, CKS2, CLCN2, CLCN3, CLDN1, CLDN3, CLHC1, CLIC6, CLXN, CMSS1, CNGA1, CNPY2, CNTN3, CNTRL, COA6, COL13A1, COL18A1, COL21A1, COL23A1, COL28A1, COL4A1, COL5A2, COL8A1, COMMD2, COQ10A, CORO2B, COX5B, COX6B1, COX6C, CPEB1, CPEB4, CPNE1, CRABP2, CRACR2B, CREBL2, CRIP1, CRISP2, CRISP3, CRISPLD1, CRYBG3, CRYZ, CSE1L, CSNK2B, CSPG5, CSRNP1, CSTF1, CTCFL, CTHRC1, CTPS1, CTSA, CTSH, CTSO, CTSS, CWH43, CXCL12, CXCL2, CXCL3, CXCL8, CXXC5, CYB5D1, CYC1, CYP1B1, CYP2C8, CYP3A5, CYSTM1, DAW1, DBN1, DCUN1D2, DCXR, DDAH2, DDIAS, DDX39A, DEFB124, DEPDC1, DEPDC1B, DGAT1, DHCR24, DHCR7, DHTKD1, DLC1, DLEC1, DLGAP5, DMXL1, DNA2, DNAAF1, DNAAF11, DNAAF2, DNAAF3, DNAAF4, DNAAF6, DNAH10, DNAH12, DNAH2, DNAH5, DNAH7, DNAH9, DNAI1, DNAI2, DNAI3, DNAI4, DNAI7, DNAJB14, DNAJB6, DNAJC12, DNAJC3, DNALI1, DNMBP, DNMT3A, DNMT3B, DOCK3, DPH2, DPP6, DPY19L2, DPYD, DRC1, DRC10, DRC12, DRC3, DRC7, DRC8, DRC9, DSC2, DTHD1, DTL, DUSP1, DUSP14, DUSP2, DUSP4, DYDC2, DYNC2H1, DYNLRB2, DYNLT1, DYNLT5, DZIP1L, DZIP3, E2F3, E2F8, EBP, EFCAB12, EFEMP1, EFEMP2, EFHB, EFHC1, EFHC2, EFNA4, EGR1, EGR2, EGR3, EIF1, EIF6, ELF1, ELL2, EME1, ENC1, ENKD1, ENKUR, ENO2, ENPP2, ENTREP1, EPB41L3, EPHB2, EPOP, EPS8, ERICH3, ERICH5, ERLN, ERP27, ERRFI1, ESPL1, ESRP1, ESRRG, ETS2, EVA1C, EYA1, EZH2, EZR, F3, F5, FAAH2, FABP5, FABP6, FAM110C, FAM13C, FAM149A, FAM162A, FAM174A, FAM216B, FAM221A, FAM229B, FAM24B, FAM32A, FAM3B, FAM81B, FANCG, FANCI, FANK1, FAS, FASTKD1, FASTKD5, FAT1, FBXL5, FBXO15, FBXO45, FBXO8, FDPS, FEN1, FGF14, FGF18, FGF9, FHOD3, FIGN, FJX1, FLACC1, FMO3, FN1, FOS, FOSB, FOXM1, FOXO6, FRAT2, FREM2, FRY, FSD1L, FTL, FXYD6, FYB2, FZD10, FZD7, G0S2, GADD45B, GALM, GALNT17, GALNT7, GAPDH, GAS2L3, GATA6, GBA3, GBP2, GBP3, GCNT3, GET1, GFUS, GGH, GID8, GIMAP7, GINS1, GJA1, GLDC, GLMP, GNE, GNGT1, GNL2, GNPDA1, GOLT1B, GPATCH1, GPI, GPR137C, GPR171, GPRASP1, GPSM2, GPT2, GRAMD2A, GSAP, GSTA3, GTF2H4, GTF2IRD1, GUCY1A2, GYS1, GZMA, HARS2, HAUS7, HBD, HEATR5A, HENMT1, HHAT, HJURP, HLA-DMA, HLA-DMB, HLA-DPA1, HLA-DPB1, HLA-DRA, HLX, HMGB3, HMGN5, HMMR, HOATZ, HOOK2, HOXA3, HOXA5, HSD17B10, HSPA4L, HSPB8, HSPH1, IDH1, IDH3B, IER3, IER5L, IFI16, IFNGR1, IFT46, IFT54, IFT88, IFTAP, IGFBP2, IGFBP3, IGFBP7, IGSF9, IL15RA, IL18RAP, IL1B, IL33, IL4R, IL6ST, IL7, IL7R, IMP4, INA, INAVA, INTU, IP6K2, IQUB, IRAG2, IRF8, IRS1, ISG15, ITM2A, ITM2C, ITPA, JUNB, KAT2B, KATNIP, KCNE1, KCNJ16, KCNJ2, KCNK5, KCNMB2, KCNRG, KCTD12, KHDRBS3, KIAA0232, KIAA0319, KIF11, KIF13B, KIF14, KIF15, KIF18B, KIF1A, KIF20A, KIF21A, KIF23, KIF2C, KIF4A, KIF5C, KIFC2, KLF10, KLF2, KLF4, KLF6, KLHL13, KLHL24, KLHL32, KLHL6, KLK5, KLK6, KLK7, KLK8, KLKB1, KLRG2, KNSTRN, KNTC1, KPNA5, KPTN, KRI1, KRT6A, KRT7, KRT8, L1CAM, LAGE3, LAMA1, LAMA2, LAMA5, LAMC1, LAMTOR4, LAPTM4B, LCA5, LCA5L, LDLRAD3, LEMD1, LGALS1, LHX1, LIAT1, LIMA1, LITAF, LMNB1, LOC728392, LPA, LPAR1, LPCAT1, LPGAT1, LRFN1, LRFN5, LRG1, LRGUK, LRP11, LRP2BP, LRRC10B, LRRC23, LRRC34, LRRC36, LRRC46, LRRC49, LRRC71, LRRC8D, LRRK2, LRRTM1, LSG1, LSM10, LTBP2, LXN, LY6E, LY75, LYRM1, LYSMD2, LZTS3, MAD2L2, MAF1, MAFF, MAK, MAL, MAMDC2, MAN2A1, MAN2B1, MAOA, MAP1B, MAP3K19, MAP3K8, MAP4K1, MAP6, MAP7D1, MAP9, MAPK10, MARCKS, MARCKSL1, MAST4, MASTL, MATCAP2, MB, MCAM, MCC, MCM10, MCM2, MCM3, MCM6, MCM7, MCRIP2, MCRS1, MCTP2, MDH1B, MDK, MEF2C, MEGF11, MEIG1, MELK, MEN1, MEOX1, MEST, MEX3A, MFAP2, MGAT4B, MGLL, MGME1, MICU3, MIS18A, MITF, MKI67, MKKS, MLF2, MLLT3, MMS19, MNS1, MOK, MORN2, MORN5, MPDZ, MPPED2, MRAP2, MRGBP, MRGPRF, MRPL15, MRPL34, MRPL36, MRPL9, MRPS15, MRPS17, MRPS21, MS4A8, MSH3, MT1F, MT1HL1, MUC16, MX2, MYBL2, MYCL, MYL6B, MYO10, MYOM2, NAA10, NAMPT, NARS2, NAT1, NAXE, NBEA, NCAPD2, NCAPD3, NCAPG, NCAPH, NCBP2, NCBP2AS2, NDC1, NDC80, NDN, NDNF, NDRG1, NDUFB9, NDUFS6, NEK1, NEK10, NEK5, NELFCD, NELL2, NFIL3, NFKBIZ, NHP2, NIF3L1, NINL, NME1, NME5, NMU, NR2F1, NR4A1, NR4A2, NR4A3, NRG3, NSUN5, NUCB2, NUDT1, NUDT19, NUF2, NUP155, NUP62CL, NUSAP1, NXF3, ODAD1, ODAD2, ODAD4, ODF2L, OGDHL, OGN, OLFML2A, OPLAH, ORC6, OSBPL2, OSR2, OVGP1, P3H4, PABPC1L, PACRG, PAFAH1B3, PAK3, PAMR1, PANK1, PAQR6, PAX2, PBK, PCDH19, PCK2, PCLAF, PCMTD2, PCNA, PDHA1, PDK4, PDLIM1, PDRG1, PEA15, PER2, PET100, PFDN2, PFKFB3, PFKM, PGGHG, PGM1, PGR, PHYH, PI3, PIERCE1, PIERCE2, PIGA, PIGR, PIK3R3, PIM3, PIMREG, PJA2, PLA2G4A, PLAAT1, PLAAT4, PLAC8, PLCH1, PLEKHG4, PLG, PLOD1, PLPP2, PLPP6, PMAIP1, PNPT1, POC1A, POLD1, POLE, POLE2, POLQ, POLR2H, POLR2J, POLR2K, POP5, POU2AF3, PPFIA4, PPFIBP1, PPIH, PPP1CA, PPP1R13L, PPP1R14A, PPP1R14B, PPP1R14C, PPP1R36, PPP2R2B, PPT1, PRAME, PRC1, PREB, PRELID1, PRELID3A, PRICKLE2, PRIMA1, PRKAR1A, PRR18, PRR29, PRRX1, PRSS12, PRSS23, PRSS8, PSAT1, PSMA7, PSMD2, PSRC1, PTDSS1, PTGER4, PTGS2, PTH2R, PTOV1, PTP4A1, PTPRN2, PTPRT, PTTG1, PUDP, PUF60, PUS7, PWWP3B, PXDN, PZP, RAB11FIP1, RAB36, RACGAP1, RAD21, RAD51AP1, RAD54L, RADX, RALY, RAPGEF4, RASD1, RASGEF1A, RASGRP1, RASSF6, RBCK1, RBIS, RBKS, RBL2, RBM20, RBM24, RBM28, RCAN3, RCC2, RECQL4, REEP1, REV3L, RFC4, RFX3, RFXANK, RGCC, RGS2, RGS22, RGS7BP, RIBC1, RIBC2, RIIAD1, RILPL2, RIPOR2, RMI2, RNASEH2A, RNF138, ROMO1, ROPN1L, RORC, RP1, RPL39L, RPP40, RRAD, RRAGD, RRM2, RSPH1, RSPH4A, RSPH9, RSPO3, RTL8C, RTN1, RUBCNL, RUSC1, S100A10, S100A2, S100A4, SAC3D1, SACK1D, SALL4, SAPCD2, SARAF, SASS6, SAT1, SATB1, SAXO2, SBK1, SCG5, SCIN, SCN1A, SCO2, SCRIB, SCUBE2, SDCBP, SECISBP2L, SERPINA3, SERPINA6, SERPINB1, SERPINF1, SERPINI2, SESN1, SF3A3, SFN, SFRP1, SFRP4, SGK1, SGMS2, SGO2, SGPL1, SH3BP5, SH3RF3, SHC2, SHCBP1, SHMT2, SIDT1, SIK1, SINHCAF, SKA3, SLC18B1, SLC22A4, SLC23A1, SLC25A25, SLC27A2, SLC27A6, SLC28A3, SLC2A1, SLC31A2, SLC38A1, SLC39A4, SLC39A7, SLC40A1, SLC44A2, SLC44A3, SLC46A3, SLC4A11, SLC4A2, SLC4A3, SLC52A2, SLC6A8, SLC7A11, SLC7A2, SLC9A2, SLCO5A1, SLFN13, SLIRP, SLIT2, SLITRK5, SMC4, SMG5, SMIM14, SMIM5, SNRPA, SNRPB, SNRPF, SNTN, SOAT1, SOD2, SORBS2, SOX12, SOX4, SPA17, SPAG1, SPAG17, SPAG4, SPAG5, SPAG6, SPAG8, SPARCL1, SPATA17, SPATA18, SPATA4, SPATA7, SPATS1, SPC24, SPC25, SPDL1, SPEF1, SPEF2, SPINK5, SPINT2, SPMIP6, SPOCK2, SQOR, SRD5A1, SRD5A2, SRGN, SRPX, SS18L1, SST, STC1, STC2, STIL, STIM2, STING1, STK33, STMN1, STOML3, STON2, STX10, STX2, STYK1, SUSD4, SYNDIG1, SYNE1, SYNE4, SYNGR3, SYT13, SYT17, TAC1, TACC1, TACC3, TAF1D, TATDN1, TBCB, TCF7L1, TCFL5, TDRP, TEDC2, TEKT1, TEKT2, TEKT3, TENT5A, TET1, TEX9, TFF3, THBS3, THEM6, TIGD1, TIGD5, TIMELESS, TIMM10, TIPARP, TIPE1, TIPE3, TK1, TLCD2, TM7SF2, TMC5, TMED6, TMEM139, TMEM147, TMEM17, TMEM190, TMEM200A, TMEM231, TMEM232, TMEM39B, TMEM41A, TMEM45A, TMEM45B, TMEM47, TMEM69, TMPRSS4, TMSB10, TMT1B, TMTC2, TNFAIP3, TNFAIP8, TNNI3, TNNT1, TOGARAM2, TOMM40L, TOMM5, TOP2A, TOPBP1, TPBG, TPD52L2, TPI1, TPPP3, TPX2, TRIM22, TRIM28, TRIM55, TRIT1, TROAP, TSGA10, TSNAXIP1, TSPAN1, TSPAN7, TSPAN8, TSPYL5, TTC16, TTC29, TTI1, TTK, TTLL6, TTLL7, TUBA4B, TUBB, TUBG1, TXN, UBE2C, UBE2E2, UBL4A, UBXN10, UGCG, UHRF1, UMODL1, UNG, UQCC3, UQCC6, USP43, VANGL2, VAX2, VCAM1, VEGFA, VIM, VKORC1, VNN1, VNN2, VPS72, VSIG10L, VWA3A, VWA3B, VWA5A, VWCE, WASF1, WDR38, WDR49, WNT11, WTIP, XPR1, YBX1, ZBBX, ZBTB18, ZBTB20, ZBTB21, ZC2HC1A, ZCCHC24, ZDHHC11, ZDHHC2, ZFP36, ZFPM2, ZGPAT, ZHX1-C8orf76, ZIC1, ZMAT1, ZMYM1, ZMYND10, ZMYND12, ZMYND19, ZNF106, ZNF133, ZNF23, ZNF239, ZNF250, ZNF273, ZNF367, ZNF404, ZNF439, ZNF512B, ZNF516, ZNF581, ZNF623, ZNF738, ZNF783, ZNF850, ZSCAN16, ZWILCH, ZWINT, ZYG11A
